Paper: PMC10265985 (part 20 of 28)
Gene lists read by software from the paper's tables and supplementary files (Rummagene). Names were converted to human gene symbols, whatever the organism studied; row order is not kept.

Column: pnas.2300052120.sd06.xlsx-Astro-GeneId
Caption: Dataset S06 (XLSX)  Click here for additional data file
Genes (1209): HSPA4L, ZMAT1, GOLGA8A, IARS1, SLC9A9, TMEM116, TRIQK, WDR70, RNF130, GABRG1, CAP2, SLC4A4, SETD5, ELOVL6, FRMPD2, LPIN1, STK33, UGGT2, RDX, LIMS1, RYR3, RUVBL2, ANKRD28, KHDRBS3, LRP6, TRIO, KLHL32, MARCHF1, YWHAG, TECR, TET3, ZNF248, DLG2, TAB2, TSPYL2, MTMR3, SMARCC2, HIBCH, PAPLN, HIVEP2, BCL2, ATP6V1A, USP54, ZCCHC7, PEAK1, TLE1, GPR75-ASB3, ANO10, TOB2, PUM2, SNX19, STARD3, WWOX, MAPT, HP1BP3, NCOA1, SYNE1, BAIAP2, PIK3C2G, CASK, RNF180, GNG7, PCNX4, NAPA, ZBTB8B, BBS2, ABTB2, FGFR1OP2, ANKRD36, NAV2, GRM3, NF1, TARS3, HSPA1L, SAMD12, PHACTR4, JAKMIP2, SH3BGRL, DYNC1H1, ZNF407, GPD2, GHR, OPA1, AGBL4, FMR1, SLC44A1, METTL15, TASOR, USPL1, CPEB2, CNTN6, NIPSNAP2, DNM2, PRKCA, RNF19A, TTC13, RPS6KA2, CTNNB1, RELB, RFTN2, COL5A3, REPS1, PITPNC1, ZNF529, LDLR, SGCD, GUCY1A1, NOP58, MAGI3, SLC14A1, ELMOD1, CCNY, MOB4, RPL38, MRPS6, RORA, CALD1, PROX1, ADD3, MID1, ERBB4, SHISA6, RPS13, FKBP5, NFATC3, ANKFN1, SLC7A5, CWC27, RPL22, RGS6, CNTNAP3B, ZFP14, TRPM3, TCF25, ZNF736, NAA50, ELP3, HSPA9, XPO4, ATP2C1, LIN52, RPS6KC1, SELENOF, ACTB, EFR3B, PLPPR5, MAGI2, STK17A, SMURF2, SORBS1, DNAJC1, USP24, OSBPL11, SLC16A2, PLCB4, TMEM65, ANAPC16, ASCC3, BMPR1B, NALF1, LAMA2, TANK, ZMYM2, NKRF, ATP10B, TRPC4AP, OAZ1, RPL12, PNLDC1, CFAP44, TMEM117, UBR4, ABCC5, DHDH, APH1B, APC, CERS6, AHNAK, PHYHIPL, CRACD, ESCO1, MORF4L2, ANKRD36C, RPL30, ZNF280D, PPP1R15A, ARSJ, TJP1, TSC22D2, ZFAND3, ZNF462, TRIM26, RFX3, CPNE3, SYNPO2, ELOVL5, EXOC4, CUL5, SRSF11, IQGAP1, AGBL1, PDE4DIP, HSPB8, HS2ST1, ESYT2, LRRC7, UNC80, PLEKHM3, JDP2, AKT3, GADD45B, ATRN, MRTFA, PRKACB, CSMD3, MYBPC1, NR2C1, MTMR1, CAPZB, PDE5A, WRN, SESN2, CCDC88A, NAA11, C2CD5, PHKB, PCBP2, KATNAL1, SMAD1, GFPT2, PPP3CA, EPC1, EPS15, MFHAS1, FBXL17, ABHD18, PARD3B, ITGAV, USF3, HMBOX1, ERP44, EYA1, TTC14, PTPRZ1, TPD52L1, PTPN4, EPM2A, NSMCE2, SUPT20H, C3orf70, EMC2, BACE2, AUH, PPA2, PLOD2, LMO3, LIMCH1, CDH23, PAN3, MT3, SEMA4A, BRINP3, MROH7, GPHRB, DPH6, ANKRD13C, GRIA4, CMYA5, NAV1, ULK4, RPL32, GREB1L, RIMS1, AOPEP, ABI1, EXOC6, ACSL3, USP9Y, LRRC23, CLK1, FERMT3, GPR158, FOXP2, BRD2, GAPDH, LRP4, AHCTF1, SARAF, LDHB, EIF5, NRXN1, SOD2, PURG, LRP1, MALRD1, LDLRAD3, IL17D, STUM, SERPINH1, FTCDNL1, AGTPBP1, HSPB1, SLC7A11, CCS, MMD2, RANBP2, AKAP7, MTERF4, GIGYF2, CPXM2, DYM, MLLT10, EHBP1, SOX5, SPEN, IFT43, SAMTOR, GSTCD, TMOD3, PRNP, PLEKHH2, GRAMD4, FGD4, KLHL25, BMAL1, CNIH3, OPHN1, PPP3CB, RPL21, LMBR1, RAP1GDS1, TJP2, NRIP1, FER, CHPT1, OFD1, HSPE1, MFSD2A, ATG4C, PCDH9, ZNF609, MAX, KCNJ16, ESRRG, COMMD10, ATG2B, DNAJA1, CCDC14, ACSS3, ASPH, EEF1D, NTM, SMARCA2, FOSB, CLASP2, RAD51B, DCAF5, DYNC2LI1, EFEMP1, ASCC1, RPL19, HNRNPA2B1, PHC3, TBC1D5, SLC7A2, RBPMS, NFKB2, ANGPT1, ASAP1, ZNF91, SLC25A40, SF1, ANKRD17, TMC4, ATE1, ATAD1, DENND5B, P4HA1, FBXO9, NFIL3, CBFA2T2, PCSK6, ELP4, GNAO1, SOS1, DCAF7, HNRNPU, VPS50, XRCC5, CKB, P2RY14, SLC5A3, GOPC, PLOD1, ARRB1, LSMEM1, TBCK, RPL26, ZNF568, CSMD2, SOX6, PHKG1, GJC1, TRPC1, CSTF3, CCDC7, ATF7IP, LANCL1, GNPTAB, CLVS1, CEP43, PSMG4, HSPD1, ATP9A, NME7, ZNF254, OXR1, ZNF438, PJA2, DNAAF11, APTX, ELMOD2, COG6, NFKB1, HFM1, FAM149B1, ZNF106, ATR, WHRN, SLC35D4, RNF111, CNKSR2, GLS, CAMK2D, EXOC6B, WAC, ACO2, IL17RB, SAMD4A, SSBP1, PCCA, B4GALT5, CRIM1, PDLIM5, DNAJB6, DDX24, IMMP2L, RPS27, CAMK1D, CAMKMT, RAPGEF2, CEP128, HUWE1, PWWP3A, ZRANB3, ZNF326, HSD17B7, DGKG, SSH1, MBD5, SYT9, CWF19L2, SPRED1, ATP5F1B, RUFY3, FAF1, ACSBG2, IMMP1L, XYLT1, CAMK2G, CSF1, SPARC, DAAM1, PRICKLE2, ALS2, REV1, SGK3, UBAC2, STAT3, NLK, HNF4G, SUCLA2, HUNK, GAREM1, SH3GLB1, MIB1, LMBRD1, PAM, SERPINE2, GOLT1B, RPL41, HDLBP, SLC24A4, KCNMA1, HIBADH, RBM33, MIA2, ETFDH, GSTA4, CAPS2, ATP5F1C, PCDH10, IQSEC1, LARP4B, KREMEN1, SPTAN1, VPS13B, STXBP5, CABLES1, NID1, SLC6A1, ZBTB11, HMGB1, ZNF714, JARID2, N4BP1, NPL, RALGPS1, SLC25A27, REEP3, FAM184A, COLGALT2, DCAF6, PGK1, PHACTR3, LARP4, SLC22A15, FAM168A, RFX7, PTPA, MDGA2, MYO10, ZNF708, F5, ALDH1A1, COL23A1, MBOAT7, KDM2A, MTX2, TMEM260, WSB1, GCNA, CST3, OTUD7B, OSBPL1A, ENOX1, RYK, CDH2, PIGN, DST, MCPH1, UBE2E3, ARID5B, OPLAH, SESTD1, FARP1, THSD7A, INSYN2B, MYEF2, VAPB, ANO6, POT1, ZNRF3, VPS54, GNAS, UBE2H, ISCU, TOM1L2, TCP1, ITGB3BP, WDPCP, MEGF10, MFF, HEATR5B, C1S, HNMT, B3GLCT, HERC3, ABHD3, SERPINI2, IFT88, HSPA8, HSPA1A, KTN1, SLC18B1, URI1, DCUN1D1, ZNF84, CD99, NCOR2, SEC22A, CCDC82, SESN3, QSER1, ADAMTS1, MAOB, RIMKLB, BBS9, ZFR, KIAA0825, PPP2R2B, GATM, SUCLG2, ADAM9, NPAS3, MAPRE2, MTSS2, PPP3R1, UPP2, LTBP1, CC2D2A, SPATA7, DHX15, DIPK1A, ZYG11B, GPM6A, GPAM, ZNF207, HIF3A, RAB21, ANXA7, MGMT, SSR3, PRKN, SLC25A33, RPE, ETNPPL, SCAPER, ZSCAN5A, GPHN, NOS1AP, RUNX1T1, MORF4L1, GOLGA4, ST13, CRYAB, FKTN, GYS1, DECR1, RBAK-RBAKDN, RGL1, GRIK3, SDCCAG8, RNF144A, PRX, SYBU, FBXW4, HSP90AA1, ABR, CADM1, HSPH1, TCF7L2, PDGFRB, EPS8, TBC1D1, CRLF3, CBLB, PLPP1, RAPH1, SNAP23, POU2F2, MGA, ST7, OAT, PGGT1B, POLA1, HIP1R, CCT4, NUCB1, NR4A3, THBS1, CRPPA, SLC10A7, EPB41L2, GNG12, G3BP1, NFIA, ZFP36L1, RPS3A, ADAM17, TLN2, TIAM2, PLEKHA6, SUN2, EVI5, SRGAP1, AKAP10, MYH14, UQCC1, TMEM123, RPS8, PDE4B, KIF2A, CACYBP, CNOT2, BOC, DDX17, RPRD1A, QTMAN, RNF13, ACVR2A, GRAMD1C, LTBP3, FBXL5, NR3C2, PEBP1, SIPA1L2, INVS, ZNF292, BMP2K, PCSK5, IRF1, DNAJB4, IFI44L, CAMSAP2, FAM117B, NR4A1, ZEB1, CEP112, ARHGEF7, NUFIP2, PRKD2, CHORDC1, CD47, PDZRN3, HDX, HES4, CTTN, SEMA6A, PON2, UTY, MARCHF7, LRRC3B, ZMYM4, EZR, DSEL, DDR2, SUPT3H, OSBPL3, MDFIC, TSHZ1, CLIP4, NDUFV1, SLC6A11, ITPRID1, GALNT7, ZNF532, PCDH17, MAP4K3, ZHX2, CCDC171, ANKRD36B, GABBR1, CAND1, NEO1, DPP7, LRRN1, TENT4B, DOCK5, SPATA6, SMC5, NHSL1, ATP1A2, STAU2, USP47, NEDD4L, ACOT11, SIK2, FARSB, COL27A1, MBNL2, METTL2B, RERGL, SMYD3, CDK8, CSRNP3, ZBTB7C, MBNL1, AHSA1, POU2F1, INTS6, CHDH, KDM5B, SLC25A12, EEF1G, KLHDC1, MTMR9, RPL37A, MYO9A, PSD2, STRIP1, COX11, SRP14, SESN1, SCFD2, ZNF83, DNAJB1, RANBP3L, RPL11, RAB2A, NFASC, GABRB3, RELCH, OSMR, MACF1, FAT1, STON1-GTF2A1L, UBE2D3, DNM1L, PEA15, DOCK4, PDZRN4, ZMYND8, RBFOX2, STK32A, ACSS1, NAV3, ACYP2, SUGT1, CYRIA, SLC39A11, CPQ, ZHX3, SNX24, KAT6B, SLC38A1, CCPG1, NTRK3, MAP3K5, FXR1, ADK, RABEP1, NKAIN2, VPS41, ELF2, ARB2A, MIPOL1, HTRA1, PPP2CB, APP, SNRNP70, HSPA6, STK40, RANBP9, ZC2HC1A, GPHRA, DOP1A, DNAJC6, RPS16, SLC38A2, CTNNAL1, DIXDC1, MAP7, STEAP2, NUP98, SORT1, GRID2, IKZF2, RRAD, HOPX, HDAC4, ITPKB, FBXL14, LRRC1, EXOC5, ERLEC1, KANSL1L, NAPEPLD, LAMA4, TMPRSS9, NADK2, TMEM245, IFRD1, EEF1A1, JAZF1, HMG20A, USP33, TENT2, KIAA1328, PCDH7, SPAG1, TPTEP2-CSNK1E, KIF1A, CLIP1, ATXN10, TAFA5, CEP192, SLC39A6, AMER2, MNAT1, TTC28, TARS1, ZNF718, CACHD1, PDE3A, YTHDC1, ALDH2, HSPA1B, NAMPT, TASOR2, HMGCLL1, IREB2, SAFB2, NT5C2, CASD1, RNF213, LSAMP, SBF2, GPR107, RGCC, LPP, RSU1, PACRG, VAV2, SLC38A6, TRA2B, TSG101, SEMA4B, TANC1, ZBTB44, PALLD, PMVK, RICTOR, TNFRSF19, ZNF117, HILPDA, RPL3, CALM2, TRA2A, MAP1B, NKTR, CLYBL, ZBED5, IER5, STIP1, KCND2, RPL23A, SCMH1, TEAD1, RNF10, RNF182, BAG3, FBXO11, KAT6A, DNAJC13, PARP6, SPOCK2, NAALADL2, MTA3, PRXL2A, WDR73, NUDC, SSBP2, MCC, ATF3, NBEA, KNDC1, NGLY1, FGF14, FOS, HSD17B12, MED13L, BCKDHB, SPX, FBXL4, BID, FKBP4, CERT1, GIPC1, RGN, PHF3, CARF, SGCE, CEMIP, CFAP69, NUDT9, KIDINS220, PAPOLA, GSK3B, ACIN1, GALNT13, USP6NL, TMEM232, CCDC91, KLHL20, MYO15B, GRAMD2B, ZNF652, ARHGAP5, COPA, DMTF1, EIF4G3, TRAPPC8, RGS2, BICRAL, RETREG1, TAOK3, PPP1R9A, HELZ, KDM5A, TTC17, GPN1, NEDD8, RANGAP1, FGFR3, SEPTIN4, ARID4B, RASL12, HMGN3, GRIK4, RABGAP1L, LRBA, KAT2B, PTBP2, DNAJC7, GALK2, CLK3, CHST11, WLS, RPLP2, RAB6B, ZNF24, RBM26, RSRC1, ANKH, PLSCR4, RPL6, RASA1, PPHLN1, DNAJA4, AHCYL2, TNS1, SFPQ, TERF2IP, ZMAT3, VTI1A, GALNT18, ZFPM2, ANAPC10, EPHA5, DTNA, TBL1X, GPBP1, PPP4R4, HIF1A, NAA16, PAQR3, GABRB1, LAMC1, UBC, CHLSN, NIPBL, KCTD3, TRIM24, ALDH1L1, ICA1L, CDH20, PPP2R5C, OLA1, UBE2B, STK39, SLC25A13, SDC4, MICU3, PRLR, NEGR1, MTCH1, DIPK2A, PPARGC1A, ADAMTS9, GPC6, MGST1, PARN, DKK3, SIX4, LSM6, CACNA2D1, CNTLN, GNAQ, UBB, PRDM5, ADCY2, NAP1L1, PLA2G4C, SGMS1, MKLN1, ARMC8, BRD10, UBXN2A, PTGES3, NFAT5, FGFR1, MMP16, MAPK8, PHF20L1, IGSF11, RPS15A, PIAS1, CNN3, UBA5, SLC8B1, PDE7A, THUMPD2, ZNF608, RPS18, GRID1, SCFD1, TRPS1, MTM1, SYT14, TRAF3, NUDT4, ST6GALNAC3, TXNIP, NARS2, CRY1, ITFG1, KHDRBS1, COXFA4, IBTK, CHD1, SNX3, GDAP1, LRRN3, LIFR, TMEM135, CLU, WDR41, LCAT, CP, TSEN2, POC1B, CDKAL1, NOVA1, TGFBR3, GPC5, ALKBH5, ATG10, GRM5, SH3BGR, HSPA4, WDR49, CAST, SEZ6L, ZRANB2, YWHAZ, SPAG16, SEPTIN9, GRIN2A, LARGE1, ARHGEF10L, SLC25A18, TMEM144, UST, ZFAND2A, CREBBP, CACNB2, JUN, SPPL2B, ARFIP1, SUMF1, CEP170, HSP90AB1, TBL1XR1, MAP2, ZNF701, SQSTM1, ADGRB3, WDR17, FAM120A, PLEKHA7, PCLO, DNAJB2, CGAS, FAM169A, COA1, ST3GAL5, MIA3, SMAD2, SPIN1, CNOT4, ZNF148, HEPH, AP5M1, LFNG, MTERF1, MCU, ABAT, REV3L, GNAL, MAP2K3, VWA8, CCT3, MRPL18, ZNF680, PTPRK, ENTREP1, SEPTIN7, YAF2, PSME4, HIPK1, PRKD1, CSGALNACT1, MYRIP, ZNF770, R3HDM1, SEC14L1, ZNF516, WWTR1

Column: pnas.2300052120.sd06.xlsx-BergGlia-GeneId
Caption: Dataset S06 (XLSX)  Click here for additional data file
Genes (1137): EPS15, ARSJ, PDE6D, SAMD4A, NUMA1, RHOBTB3, FOXP2, AOPEP, JAG1, CHORDC1, HSPA9, ZNF800, DYNC1I2, ARHGAP6, UBR1, TPTEP2-CSNK1E, DNAJB4, GIPC2, QKI, UBQLN1, SRRM2, SLC9A9, HERC4, HSD11B1, TRIO, MARK3, DPY19L3, NCOA3, PDLIM5, GABRG3, EZR, PRX, TSHZ1, TNFRSF19, ATP2C1, ADAMTSL1, MRTFA, UMAD1, SERPINI2, MISO1, AGO3, MTCH1, ABHD3, BTBD3, EBF1, GADD45B, BCAT2, G0S2, BRD2, SDCCAG8, ZC2HC1A, CDK6, ANGPT1, PEAK1, FRYL, RHEB, NUBPL, MLLT10, PJA2, SOX6, YTHDC1, HEPN1, RAB4A, RBFOX2, CPQ, TASOR, NUDT9, STOM, TBL1XR1, PRDM5, DIPK1A, PAQR3, SPECC1L, GATAD1, ABCA6, STXBP4, TASOR2, ERRFI1, ANKRD36C, ELF1, HSPA4, PIK3R3, SCD5, MAML3, SCAF4, TRAK2, MAX, ARMCX5-GPRASP2, GALNT18, TPCN1, BAG3, ARID5B, RYR3, AGBL4, HEPH, SIK3, ANKRD36, CEP128, HSD17B12, FREM1, ANKDD1A, ATP5F1B, SGCE, PRKX, SMC5, POC1B, TAFA5, FOXP1, HNRNPH1, KITLG, SGK3, NPAS3, KDM5A, PRXL2A, LRRTM4, KCNQ5, NALCN, NSRP1, JDP2, GLI2, HILPDA, LDLRAD3, PAPPA, CLDN10, ATP6V1C1, PTPRG, STAT3, AHSA1, USF3, PRELID2, LRRN3, SGCD, GASK1B, THSD7A, TOB2, NRIP1, DCAF5, SHISA6, ICA1L, SNTG2, NKTR, NPL, LEPR, CHLSN, FMNL3, KCND2, EYA2, ITFG1, RABGEF1, TTC28, ANKRD37, ZNF704, AGTR1, RAB21, DNER, SEC14L1, TBC1D2, MBOAT7, CSMD1, VWA8, PARVB, TMEM106B, FSHR, CTNNB1, HUNK, ACTB, TANC1, RGCC, HSPB8, CCT4, HSP90AB1, DNAJC7, ALDH1A1, ENOSF1, TAF15, ACSS3, TMPRSS9, ZNF83, DIRAS2, GHR, PTPN13, FGFR1, ARHGEF10L, R3HDM1, ENTREP1, CACYBP, RBM3, ZRANB2, DNAJA4, GPBP1, DNAJB6, ITGB3BP, CLIP2, MAPRE2, SLC7A5, SLC35F1, TPM1, HSPA8, TOGARAM2, PRLR, NAV1, KLHL25, CYRIA, INTU, CCT2, ATE1, SLC18B1, UBE2H, RAPGEF2, ACSL4, SYNJ2, KCNMA1, RBM33, TECR, PRKAR2B, SLC3A2, KLF15, TBC1D23, JAM3, NUFIP2, KIAA0408, MYRIP, ZNF292, SLC5A3, MORC4, TNNI3K, ACYP2, TSC22D4, GATM, CGAS, MAP1A, CAPS2, GABRB1, ENAH, PIBF1, ZFAND6, CERT1, NTRK3, PMVK, NOS1AP, CCDC144A, LGI1, NEDD4L, CLIP1, SELENOM, CAMSAP2, HSPA1L, H3-3A, DIPK2A, SLC4A1AP, EEF1G, ZHX3, MYO10, PTN, NBEA, TCP1, TCEAL9, COMMD10, SLC7A11, PCBP2, BMS1, SMAD9, CERS6, OPA1, RORB, LHFPL6, SUMF1, LDB2, SLC25A18, BMAL1, HSPH1, ERCC6L2, STPG4, GPCPD1, RRBP1, SESN1, OSBPL11, SORBS1, MYO6, IPO7, COX5B, ITGB4, TRMT9B, FBXL17, STARD13, PLCD1, EGLN3, TRAPPC9, SDC2, MPDZ, SARAF, MCF2L, ARID4B, DNAJB1, MAP4K3, ACOT7, RNF144B, CD81, TUBB2A, ZNF701, GAPDH, CCDC171, FNBP1, FMNL2, INVS, GATAD2A, ZMAT1, B4GALT5, UBE2D3, ASAP1, ETNK1, TRA2B, MED13L, MAPK8, USP6NL, TEX9, TSPYL4, GPHRA, DPH6, ADHFE1, MGST1, MARCHF1, HSPD1, DOCK1, SFPQ, REV3L, NCAM2, NTM, USP3, CACNA1C, CRADD, KREMEN1, PLEKHG4B, GRM7, DOCK5, GIGYF2, PLCH1, EN2, PRR12, ARHGAP21, ARHGAP35, NME7, OGT, PAPOLA, RICTOR, TIMP4, SH3GLB1, PURG, SLC39A14, DIXDC1, ZNF516, NR3C2, ACTG1, BBS2, FYN, SGSM1, TET1, PRNP, ARHGAP5, RBMS3, DYNC2H1, DCC, PLD5, APTX, PROX1, GPN1, AP4B1, SNX3, FGFR2, AFF3, ARHGAP31, MAFB, HNRNPU, AEBP1, FAT4, MRPL18, MAGI2, LONRF3, FAM110B, TBC1D5, RBBP8, NAA50, STX8, NAA16, MKLN1, NR4A1, RPS9, HSP90AA1, SUPT3H, WDR49, YAF2, AP1G1, LRP1, RNF144A, NFAT5, RYBP, ABTB2, DNAH7, USP47, STK17A, CMSS1, ATXN10, XBP1, SLC25A53, DPP6, ACSBG2, KPNA4, LRRC7, LGALS3, TENM2, FER, SOX9, RSRC1, SLC22A23, TXNIP, FARP1, MYO9A, LRBA, FNDC3B, ZHX2, PPP4R4, ADAM9, BACE2, TAOK3, FBXL4, CLYBL, FBXL7, ADARB2, CREB5, EXOC1, NEO1, CSRNP3, CCDC88A, TNRC6B, GRAMD2B, PLSCR4, VAT1L, COL23A1, SLC25A13, MOB3B, PCDH17, ANKRD36B, PPP1R15A, FERMT3, IRS1, KNOP1, KIAA1328, ALDH6A1, PIAS1, ENHO, RYK, DYNC1I1, LIN7A, ZNF608, ROBO2, ASCC3, PDE10A, PPP1R9A, FGGY, LRRC23, PDZRN3, STIP1, G3BP1, JUN, RTN3, NEGR1, RALGDS, APLP2, RANBP2, TUBA1A, FAF1, NEFM, ANO6, TACC1, CACNA2D3, DECR1, C1orf226, DNTTIP2, SEPTIN4, SCN3A, PARD3B, COL5A3, ZFAND2A, LMNTD1, CYP2J2, ZC3H6, LAMA4, FAM168A, NIBAN1, JARID2, NBN, MRAS, PGK1, SDK2, MCU, AKT3, TP53BP2, MARCKSL1, NOP56, SCFD2, HFM1, ZNF280D, CLIC4, MBD5, DIAPH2, MMP16, NAALADL2, IGF1R, PIP5K1C, BCAS2, FKBP4, CD59, EXOC4, NFKBIA, VAMP2, EFNB2, FHL5, ARPP21, PRKACB, IKZF2, SRP9, EIF4A1, CRYL1, OLFM2, PRKD1, AZIN1, PTPA, AP5M1, PRICKLE2, ESD, FMR1, KCNQ2, BCAR3, MAP2K4, STAT2, DHFR2, IDH1, NCALD, PRKD2, MFN2, ZCCHC7, CPEB4, LSAMP, SLC38A2, SH3KBP1, SEPTIN7, SPRED3, IL33, SESN3, RFLNA, PCSK6, NUCKS1, ATP2A2, SQSTM1, UGGT2, MAP4K5, CKB, ADCY2, JMJD6, KANSL1L, ERBIN, SEZ6L, CBFB, ZNF407, ATP6V1A, ADIPOR2, DPF3, HSPA6, ITPK1, ATF3, SLCO1C1, ADAMTSL3, ANKRD11, FARS2, AGAP1, TSPAN5, EFEMP1, MIPOL1, RNF10, LRP4, SND1, PPFIA1, INTS6, RSBN1L, EWSR1, VWC2L, SUCLG2, CP, PDXK, UAP1, SLX4IP, ANAPC16, GDAP1, C3orf70, HDX, PREX2, RBAK-RBAKDN, EFHC1, CNTLN, PTCH1, ADAM17, DDR2, TIPARP, ADGRV1, APPL2, ELAVL3, TCF12, CAP2, CRYZ, SMARCA2, HSPA1A, ADK, CNDP2, ANKFN1, ZFP36L1, CLK3, NBPF26, WNK1, CRY1, CSNK1A1, LSM6, RAD51B, GPM6B, TARS1, MYEF2, ARHGEF4, SLC4A4, METRN, SEPTIN9, HAP1, MT2A, PATJ, QTMAN, TBPL1, NAMPT, CABLES1, GYG1, CCT3, SAV1, SAMD5, OSBPL3, PCDH10, ARB2A, ELOVL6, SETD5, VSIR, GCNA, DKK3, CREM, SLC10A7, FREM2, POLA1, CCT6A, MAGI3, GPM6A, SUGT1, HES1, CIT, CNTRL, GLS, TPT1, KLHL3, CPNE8, TBC1D14, TDRD3, RFX3, SHROOM3, ZNF808, NID1, HEATR5A, HSPA4L, SLC39A6, TERF2IP, ZBTB11, DCLK2, NKAIN4, GABBR1, AIG1, SMAD2, ALG14, DYM, MYLIP, KLF9, USP40, ATP1B2, FRMPD2, MEF2C, ZNF254, PSAT1, RERG, TCP11L2, HTRA1, LMBRD1, ATP1A2, FOS, MRTFB, DNM3, WFDC1, ID2, SGMS1, ABCC5, CHD6, MLF1, FGF14, SOD1, HMGN3, DCLK1, PSME4, LARP4, GRID1, ZNF24, DNAJC1, CBLB, SIPA1L2, DYNC2I1, ZFPM2, AUH, IL17RB, RUVBL2, FAM107A, SYBU, ALMS1, RAB39A, MAP2K3, KCNE4, ST6GAL2, RGS2, IQSEC2, PHYHIPL, SYTL4, DCAF7, ATP9A, PEA15, CLASP2, SERPINH1, NFKBIZ, PNLDC1, AMER2, SCRN1, NCAM1, BBS9, JPH1, OTUD7A, TSPYL2, KCNT2, KIAA1671, TMEM144, PPID, KLF12, TCF4, PPP1R1B, STON1-GTF2A1L, AKAP10, PAQR8, PDLIM3, P4HA1, GNG12, NUDC, MKNK2, BID, ST13, DNAJB2, LIFR, RORA, IER5, CLASP1, DDIT4, ADGRL3, HIPK4, ID4, PKP4, TUBB2B, APP, FRMPD4, SESN2, NFIA, PAG1, AGL, SLC39A11, PHF3, RHOJ, ZNF98, SCARA3, DPYSL3, S100B, CCDC14, EPS8, CEP112, PPARGC1A, ATP13A3, CLK1, KIF1A, GFAP, COG6, TLN2, YY1, HS6ST3, CHD1, GRID2, HSPA1B, MTM1, OFD1, OSBPL1A, GYS1, RABGAP1L, TRIQK, CDH20, ST3GAL5, RANGAP1, HSPE1, TLE4, ABI1, KIAA0825, GNAS, C2orf69, HNRNPA2B1, H2AC6, YARS1, TMC1, ALDH1L1, DCP1B, PSIP1, LATS2, PHYHD1, SOS1, KHDRBS1, APCDD1, HMGB1, DGKG, RIN2, CACNA1D, KTN1, MOB1B, APC, LAMC1, PTGES3, TET3, ADAMTS9, CCDC59, KCNIP1, SMAD1, LRRC8B, MTSS2, CFAP54, FNIP1, PDZRN4, FXR1, GABRG1, NLGN1, RFX7, RASSF8, SYNE1, CCND3, HMBOX1, TBC1D2B, ZNF680, NFATC3, NUCB1, PHF8, PCSK5, SETBP1, TBC1D1, FAM107B, GLUL, GPHRB, PTPN4, TTC17, SCMH1, TCF7L1, TFDP2, SGK1, PRCP, KIAA1217, ZFAND3, DCUN1D1, TMC4, ZBTB16, ADD3, MAP2, HES5, SEMA4A, BCKDHB, IFRD1, CAMK2D, WWOX, ACSL3, POLG2, UVRAG, DNAJA1, RERGL, IRAK1BP1, ELOVL5, SPATA6, GPR75-ASB3, TOP1, CNKSR2, LGR6, BNIP3, NKRF, PELI2, FTCDNL1, PPARA, GFPT2, ZNF248, RTN4, PPP3R1, USPL1, IFT74, NOL4, PON2, LARGE1, OAT, RELCH, TNRC18, CNN3, CEBPD, STX6, TRPM3, PPP2CB, SRBD1, BBOX1, BANP, PLPP1, TMOD1, MALRD1, FILIP1L, PRKAG2, PLOD2, METTL15, MACF1, ZNF91, RAP1GDS1, MBNL2, PPP3CA, CRIM1, TLE3, FTO, MAP3K5, TENT4B, MYH14, RHOB, PDE3B, ANKHD1, STK33, RGS12, PPP2R2B, SH3BGR, ACACB, SH3BGRL, CLVS2, EXOC5, XXYLT1, CRYAB, SLC20A2, DOP1A, PCDH19, RNF11, SPMAP2L, PAPLN, FMN2, SERPINE2, HIF3A, TENT5A, HIKESHI, TBCK, CRB1, UPP2, CCT5, ABCA8, LRMDA, SOX4, SUN1, CREBRF, HNRNPDL, RGS6, TSC22D2, CSRP1, KIAA1755, GCDH, HIPK1, PLCG2, EIF5, MAPK4, LUZP1, WDR70, NOP58, PRPF40A, ESRRG, ITGAV, MIB1, ETF1, UBE2B, TJP1, ACER2, UBB, SRGAP1, CCDC102B, SREBF1, PSD3, TTN, IMMP2L, EIF2B5, PACRG, SLC35D4, CCDC81, CSMD2, MRPS6, SAMTOR, STARD3, CCDC7, COPA, GJC1, BTBD8, KAT2B, RBL2, RGS4, RUNX1T1, ZBED5, EFHC2, UBR2, MLYCD, IGSF11, MARCKS, BCAS3, MARCHF6, ZNRF3, MID1, URI1, LIMCH1, UBC, PRKN, CTNNAL1, PLOD1, MXD1, FIGN, BAZ2A, KAT6B, FAM227B, RNF13, FAM181B, CCSER2, TEAD1, FAM117B, TRIM26, KDM2A, CRPPA, CACNB2, CHPT1, ZNF771, UBXN2A, PGAP1, ERBB4, ASCC1, CHRNA5, MOB4, TAB2, PCF11, HIBCH, HIBADH, MORF4L2, XPO1, WDPCP, WHRN, CEMIP2, TTYH1, SNED1, FAM13C, RAB6B, YWHAG, SLC25A33, ARMC2, TRPS1, HMGCLL1, PDE5A, RNF152, PLOD3, ANKH, LMO3, LIMS1, DENND5B, ASPH, SVIL, RAMP1, ATG10, RPAP2, SCAPER, CWF19L2, PRKCQ, MYH9, SMYD3, GRK3, DHDH, RAB12, TTLL5, LAMA2, LONP2, SORT1, LPP, LRRN1, LARP7, SLC38A1, PWWP3A, UBE2D1, AFG2A, EMID1, ATF6, MCC, NR4A3, RO60, SLC33A1, MCL1, ST7, TOM1L2, COLGALT2, RPS6KA2, TRA2A, NCEH1, FBXO11, ANKRD42, FKBP5, STK40, AHCTF1, CDC14A, MAIP1, NUP188, ALKBH5, HIVEP1, SRSF11, FBXL14, HDLBP, IARS1, LSMEM1, LRRC3B, PGCKA1, HSPB1, RCOR3, FAM135B

Column: pnas.2300052120.sd06.xlsx-Gran-GeneId
Caption: Dataset S06 (XLSX)  Click here for additional data file
Genes (883): GALNT9, SUGT1, SPON1, TEAD1, NACA, ASTN2, ZBTB46, FRMD5, TLL1, EPHA6, IGSF21, ATOSA, ELAVL2, ZNF721, HPCAL1, MAP3K4, FMR1, SORBS1, RPL10, NCOA2, RPAP2, LIMK2, PDE3B, HNRNPA2B1, GPR75-ASB3, CBLB, OSBPL6, RTTN, OAZ1, ANP32A, ARHGEF7, RPRD2, LRGUK, TSHZ1, CNTN6, PACS1, CALD1, HMGB1, NUDT22, DGKG, GALNT17, HDAC8, RIT2, DNAJB1, ZNF519, PCCA, TPCN1, NKAIN2, SPHKAP, USPL1, CLTC, ANKRD11, HMGCLL1, TCF25, ACBD6, MTREX, RRAD, GPR137C, RPL15, ARB2A, RSRC1, ETF1, RAB21, DIXDC1, FTH1, PIK3R3, TIMM23B, DOK6, RABGAP1L, CA10, BANP, FREM1, MAPK8, MSRA, TTC21B, STAU2, NLGN4Y, RESF1, ATP1B3, PTPN4, SPRED1, MCTP1, PLXDC2, UBB, OPRM1, DPYSL2, HERC3, TRMT9B, SAMD12, CEP170, RPL13A, LRRC28, PNLDC1, L3MBTL1, SPON2, RNF144A, ACOT7, OLFM3, SCAPER, UBC, XPR1, VWA8, NAV2, TRPC1, REV3L, NAA16, MTCH1, RBM26, YWHAG, TCEAL9, NR3C2, CACNA1D, C2CD5, EHBP1, RBFOX3, ITM2B, SHROOM3, NCOR2, HSPA4L, SYNPR, DYNC2H1, USP48, UNC5B, RAB39A, NRXN3, STXBP5L, ASPH, PWWP3A, PDCD6, NUCB1, UVRAG, UBR2, RPS6KA4, FBXL14, HIP1, ADCY1, DENND11, ADCK2, CDK14, TRHDE, SBF2, KIFAP3, FRAS1, KIAA1549L, FNBP1, CACYBP, MORC4, HIKESHI, LRRN1, NEDD4L, XKR6, FLNB, EPB41L5, SLC2A13, WDR17, LUZP2, SPIDR, ABCA5, NSD3, RPS6KA3, NALF1, GJC1, RAB3IP, TSC22D2, RELN, CARMIL1, CCDC85C, ROR1, RICTOR, BLTP1, SLIT3, LMTK1, MINDY2, PID1, TSPYL2, ANK3, WDR19, KIF1A, SPATS2L, PPFIA2, SYN3, CES2, CDK6, AGAP3, PHTF1, DCAF7, SNX31, DGKB, LSAMP, SKI, STIP1, ARL15, EPB41, NKIRAS2, SPOCK2, EPB41L3, CNTLN, RPL27A, PDE10A, CRTAM, SLC4A10, C1orf21, TLE5, COBL, MOSMO, ATP5MG, SEPTIN2, CDH2, CHN2, MNAT1, DNAJB4, SPIN1, ZNF714, ELAVL3, ITGA9, LHFPL6, CRADD, DIPK1A, HSP90AA1, AAK1, JHY, ERC2, MYEF2, ZNRF1, PHF21A, SMYD3, PTK7, OGA, RPL21, CMSS1, GIPC2, RPS25, LINGO2, EEF1G, NOL4, LINC02798, RNF150, PCBP3, SYT14, FAM161A, ATXN10, CERKL, RANBP17, SGCZ, CCT6A, JMJD6, PATJ, CCT2, YY1, PTPRJ, C19orf38, CLASP1, GRIN2A, PDE3A, PSIP1, DHX34, DNAJA4, CBL, PLCG2, TCP1, RALY, SSH1, PTK2B, APC, CENPP, ADNP2, PPP1R9A, UBE2H, KTN1, MAML3, KIAA0408, PURB, FAM171B, ZNF638, HERC4, MACROD2, DLGAP1, TBPL1, CDHR3, ZFAND2A, SLC4A5, SLC12A5, KCNIP4, SCMH1, DENND2A, ZBTB20, SUMF1, TCAIM, ARMCX5-GPRASP2, CCNI, NKIRAS1, DERA, CDON, CCDC175, MRTFA, ME1, PIK3C3, CIT, R3HDM1, ADPRHL1, ANKRD36, APTX, DPP6, GOLM1, KCNAB1, RAB28, STXBP5, MPP7, RPL17, ATP2B3, NUP88, POLR1D, SGSM1, MKLN1, ARSJ, REPS1, GRIN2C, NREP, ZNF521, KMT2E, HSPA9, CLIP1, SACK1E, UBQLN1, AOPEP, STK40, TASOR2, UBE2I, MPDZ, TTC17, DLAT, ATP8A1, CFAP299, MDGA1, AFG2A, NEBL, PPID, CD2AP, PHF8, CBFB, FGFR1, RAP1GDS1, BMERB1, BAG3, NAALADL2, RPL32, TNRC6A, ADAMTS18, SCN8A, COL19A1, NR4A1, ARL4C, RPL26, SLC5A3, CHD9, NPTX1, DNAJB6, FAM135A, KLRD1, OLA1, MKNK2, MIA3, KIZ, PER2, KIAA1328, MKRN1, TENM1, CDH12, SLCO1C1, UBE2D3, TAF15, JADE1, KCNH7, NKTR, ATP6V0C, MTMR1, TRIO, DSCAM, JPH1, SNAP23, SLC66A2, MMP24, FSTL5, FKBP4, NSD2, GOLT1A, CLASP2, TMEM178A, HPN, ANK1, HSPD1, LGR4, EXPH5, PRMT8, DIPK2A, HSPA4, CAMK1D, PCM1, SLC25A17, MRPS6, CNKSR2, TENT4B, CLU, LIMA1, DNAJA1, GPATCH8, FER, CKAP5, GCNT1, EGR1, TBC1D8, FAM135B, PHF20L1, SLC7A5, KAZN, PIP5K1C, MAP2K4, APP, CDH22, GABRB2, COP1, PDE4D, RUNX1T1, VPS37B, ADGRB3, ECD, TMOD1, ZHX3, CERT1, ANKRD36C, SNCA, CFAP161, EPB41L1, TUT4, MPHOSPH8, PILRA, NUDC, GARNL3, C17orf67, TICAM2, TASOR, B3GLCT, PRKAG1, RPS11, ZCCHC2, BMPER, WNK2, DLG1, ZEB1, TAOK3, DYNC2I1, CEMIP, DHX29, XPO1, FBXL4, MRPS28, MTCL3, ARMC8, KLHL5, PURG, SH3GL3, TUBB4A, PDS5A, JAM3, VAMP8, PAQR3, HPRT1, CELF5, NRG1, ELOVL5, IPCEF1, RORA, VPS8, SLCO3A1, SMAD1, KCNJ6, FGF14, APPL2, LRBA, SNX3, GABBR2, GNB5, ADAMTS16, ZNF254, RO60, CRACDL, DYNC1I1, GNG7, KMT2C, LURAP1L, ZBTB16, INTS6L, UBE2QL1, TNPO3, DCAF5, SEZ6, ARHGEF12, NOP58, MOB4, EEF2, RABGEF1, UNC80, SETD5, CAP2, PRKACB, ROBO1, POLR2J3, CHLSN, HSPA1L, LMAN2L, RNF13, ANKRD28, HNRNPU, SKIL, RB1, ZNF33A, NEK11, PRNP, NKRF, LRRC23, AVIL, FBXL7, CCDC81, POU2F2, NRG2, RPL28, CLVS2, ACACA, SELENOW, NDUFB2, KIDINS220, NUAK1, NUFIP2, KIF13A, TPT1, MARCHF8, GABRG2, SV2B, CTBP2, CRYAB, CACNA1A, KLHL25, TFDP2, CCDC171, SYT2, KIF26B, ZBTB11, HSPH1, NPHS1, SCUBE2, HERC1, IMMP1L, SENP1, PCNX1, SH3BGR, GLCCI1, RAI1, KIRREL3, CDYL2, UNC13A, PCNX2, TRA2B, ADAM17, NR1D2, MYT1L, NRXN2, EIF3H, PER3, NMNAT2, SEZ6L, SEPTIN6, PGK1, CALN1, ZMYM2, NGRN, WWOX, PKD2, FHIP1A, CCSAP, PTGES3, TTLL7, TARS1, PDS5B, STPG4, SHTN1, UBE2R2, RELCH, HCN1, SDCCAG8, MYRFL, GFM2, RPL37A, INTS6, MSRB3, DNM2, HSPA1A, LARP1B, ZFAND3, PLCB1, SEPTIN11, DPH6, GABBR1, PRAG1, USP3, NRXN1, SEPTIN7, GPBP1, PLEKHA6, NRIP1, ZNF385B, OXR1, TMPRSS9, HIBADH, RPS27A, ANKRD12, DOP1B, KRABD5, TMC2, PTPN6, GABRB3, SEMA4D, CADPS2, CNTNAP2, SORBS2, ALMS1, RAPGEF2, SFMBT1, PDIA6, UBR3, ANKH, ABHD3, CHORDC1, TECR, MGAT3, MAP2, BDNF, BICRAL, YWHAZ, SRRM2, SRRM3, MSR1, EBF1, HIVEP3, NIPAL3, KCND2, TENM3, TMCC1, IMMP2L, ANKRD36B, RIMS2, ADCY5, RGS7, CEP192, MRTFB, ATP5F1B, MORF4L2, GRK5, IER5, SH3KBP1, PIK3CA, XKR7, SLC36A4, GFOD1, EIF2A, RECK, DNER, ETV5, PTPRA, ZFPM2, ERBB4, SCLY, ADAM32, DCAF6, DNAAF9, HSPA8, FUT9, SRSF11, MTUS2, CPE, TBC1D5, CSMD1, GSE1, DNAJC7, RPS15, RAB6B, C11orf52, HSP90AB1, SYBU, EIF5, KCTD3, ARMH4, POU2F1, GLCE, MDGA2, SUPT3H, LARGE1, RNF11, UBE2F, PLEKHM3, CHL1, ILRUN, ANKHD1, ST13, ANKRD13C, RBAK-RBAKDN, FXR1, ATP2C1, HSPB1, HIBCH, LIN7A, POLG2, CAMK4, PPP3R1, FAT1, SSH2, PAK5, PIK3C2A, TMEM178B, BAZ2B, NALCN, PRKCA, CRB1, XPA, PLPPR1, BAIAP2, CCT3, RASGEF1B, CERS6, KANSL1L, KDM5A, DOP1A, MYO5C, DGKE, ARID1B, GALNT2, P4HA1, GPM6A, MARCHF1, SPIN3, DMXL1, CNTNAP4, ZNF680, MBD5, SPEN, RPS27, DHDH, RPL6, IGSF9B, AHNAK, TUBA1C, ETV1, FERMT3, FGF9, TRIM67, DLGAP4, SPATA7, CDIN1, MYRIP, AMER2, CRY1, TPST1, CAMK2G, PPP2CA, USP25, HAUS2, ITPRID2, NOL4L, ITFG1, REV1, WNT5B, CDH18, ST14, SNTG1, CTBP1, AKAP6, MAPRE2, FAM13A, MRPL18, CEP112, PDE1A, GPHRA, HFM1, ADGRL1, NPAS2, WDR7, BID, AHSA1, CCSER1, CCT4, YARS1, GCNA, MON2, SERP2, GPHRB, QKI, CAPS2, SLC38A1, PHC3, CCDC59, ICA1, ANXA11, CLSTN3, PPP2R2C, HSPA6, CFAP96, UNC13D, MICU2, CACNA1E, NAA50, SPRED2, DUSP5, CNPY1, STK39, ASB3, SLC8A1, EML5, HSPE1, EDIL3, JMJD1C, AHCTF1, SERPINB9, ALS2, RADIL, CDKAL1, ZCWPW2, NEB, MNS1, INVS, SFMBT2, ZCCHC7, UNC13C, FEM1C, CHST8, PAXIP1, SEPTIN9, MYO1D, SH3BP5, CCT8, EFCAB14, CRPPA, TBCK, HIVEP2, KLHL32, ZDHHC11B, MICU3, PAPOLA, ZNF83, CTDSPL, MAML2, SGIP1, DMD, MIB1, KCNQ2, NTNG1, PPIP5K1, RNF185, C16orf95, SYT1, ZDHHC17, PLA2G12B, PPIL6, PPP1R13B, HSPA1B, TENM2, PITPNA, PPIP5K2, BTG1, GRIK2, FGGY, CRK, DCLK1, FOXK2, CRTC1, IRAK2, PNPLA8, ST7, UBE2W, TAFA5, CACNA2D3, ELMO2, KIF5C, SERP1, GALNT18

Column: pnas.2300052120.sd06.xlsx-Interneu-GeneId
Caption: Dataset S06 (XLSX)  Click here for additional data file
Genes (418): SIPA1L3, LRFN5, TASOR, PTPRN2, PHACTR1, CNPY1, RORA, NUDC, AFF3, HSPB1, PAX3, PACRG, HECW1, SLC24A2, EIF4G3, GRIA3, CERT1, RPL23A, ME1, CRADD, SLC60A2, FXR1, MYRIP, RPS15, DLAT, SNTG1, RPS8, MAP3K4, EXOC2, GRIA4, NCKAP5, RTN4, CDH22, ZBTB16, RPS7, STIP1, ETV1, DNAJB1, CMSS1, GABARAPL2, MYO16, TAFA5, GNAL, FMR1, SFMBT2, SLC5A3, TTC17, SPOCK1, NR3C2, FAF1, PPP3R1, INSYN2A, RPL19, KCNIP4, GRID1, DUSP10, SNAP23, ABHD3, EFCC1, RPL12, OAZ1, RELCH, MRTFA, TSHZ1, BACE2, ZFPM2, TNRC6B, MYT1L, ZCCHC7, MAPRE2, BAG3, PHKG1, ILRUN, TECR, AHSA1, ANKRD26, UQCRB, RBMS1, NEBL, CUX2, ST13, TNRC6A, DNAJA4, SEPTIN4, GRK3, ANGPT1, CDH12, EMB, ZDHHC11B, TMEM178A, ENPP1, CAP2, CCT5, DOP1A, SLC35F4, SEPTIN7, PWWP3A, GPHN, KIAA0825, SLC8A1, STK10, TENT4B, STXBP5, NALF1, CERS6, FGF14, ZNF385D, USPL1, STPG2, TMEM117, MORF4L2, ENOX1, NEK11, ZNF609, CADM2, RPS17, HSPA1B, BCAS3, SETD5, HSPA1A, CACNA1B, GALNT17, SLC38A1, MYRFL, NOP58, CNKSR2, SHROOM3, KCNQ3, ARMC2, SELENOW, CRYAB, IMMP2L, MPPED2, SEPTIN6, EPHA4, THSD7A, R3HDM1, ABLIM1, NMNAT3, ITFG1, POU2F2, ASTN2, KIF5C, KIRREL3, ESRRG, FAM135B, HSP90AB1, CACYBP, DNAH14, AHNAK, RPLP2, TLE5, SDCCAG8, RPS27, SEZ6L, GRIN2A, RPS27A, GCNT1, EIF1AX, SOCS2, SCN1A, TPT1, GPBP1, MARCHF1, SRGAP3, DENND2A, NALCN, KCNMA1, EEF1G, GPR75-ASB3, SYNC, MAML3, BID, UNC5C, LINC02798, SCLT1, CLMP, NBEA, TCERG1L, GRIN2B, HIBCH, RPS13, PAGR1, INPP4A, FAU, RYR1, ANKRD30BL, CSMD1, HMGB1, TNR, NR3C1, SYNDIG1, KCNJ6, PLCG2, MAGI2, TASOR2, VWA8, HSPA6, CAMK2G, PTPRT, MEGF10, GABARAP, OXR1, CRPPA, MAGI1, INPP4B, SPIDR, HSPA4, CALM2, SLC22A15, PDE9A, SEPTIN11, MICOS10, SUPT3H, ZBTB20, DOCK4, DIPK1A, RPL11, CNTNAP5, PCCA, RTN1, NDUFB8, UBC, PLEKHD1, ROR1, RBFOX1, LRRC4C, PPID, NXPH1, DNAJB2, ARPP21, ARHGAP26, ITPRID2, TARS1, IL15, AGBL4, HNRNPA2B1, PDE10A, NKIRAS1, RPL13A, GRM3, RPS14, GRIK3, ATOSA, MIB1, RASGEF1B, GALNTL6, ZNF185, UBE2D3, MACROD2, TRPC1, UNC5D, RPL10, ANK1, TCP1, MCF2L2, KHDRBS2, RNASEK, PAXX, STXBP5L, RPL37A, ATP2C1, FSTL4, HSPD1, CCNG2, RPL15, MOB4, DOP1B, FAAH2, LAMB1, LHFPL4, SNAP25, RAB11A, RPL28, RPS21, VPS13B, ZNF423, DPYSL2, TBC1D32, SUSD4, APP, RPS6, DIPK2A, CEP126, XKR4, CLEC16A, SORCS3, ADAM12, SORBS2, CACNA1D, TPCN1, HSP90AA1, SYN3, CCDC81, KBTBD12, RPL34, PARVB, ABTB3, ADARB2, DGKB, FGFR1, FILIP1L, RPL26, C17orf67, CSMD2, HIVEP3, ARHGAP32, JMJD1C, PPFIA2, SCGN, RPL35, RPL41, RPL8, TIMP3, SHANK2, ATP2B2, CHL1, DNAJA1, SYN2, NPSR1, ZNF638, HSPA8, RHBDL3, PROX1, TMEM145, RPS6KA2, DLGAP1, SMYD3, DSCAML1, TRHDE, ZNF83, SCMH1, RPL17, ELOVL5, PNLDC1, DNAJB6, TFDP2, CEMIP, FBXL14, PPP3CA, AOPEP, ATP5F1B, BEX3, SH3BGR, FRMD3, LSAMP, P4HA1, MDGA2, ENO2, CCSER1, HSPH1, DHDH, CFAP299, PRKN, SLC24A3, PTGES3, GABRA2, ARMCX5-GPRASP2, NRG1, BABAM2, AIG1, RAB3IP, CRY1, CCT4, BAZ2B, KLRD1, CEP112, HSPA4L, CRACD, FKBP4, SNX31, ATP6V0C, DPP6, FER, PBX1, GPHRB, TTC28, RNF213, CLSTN2, CALM1, UBE3A, TMEM232, CEP290, TSTD3P, CHORDC1, NEDD8, MRPS6, PCM1, KIDINS220, LIMK2, EPHA3, HSPE1, PRNP, RRAD, CRLF3, SHPRH, GFOD1, CNTN1, PKP4, DIXDC1, EML5, CARMIL1, NOS1AP, TAFA2, FERMT3, ZIC1, MRTFB, KHDRBS3, ANO4, FSTL5, FRMD4A, CACNA2D3, PPM1H, HNRNPU, APPL2, NAV1, TRIO, GPATCH8
